Gene lists read by software from the paper's tables and supplementary files (Rummagene). Names were converted to human gene symbols, whatever the organism studied; row order is not kept.

Genes (12): ADORA2A, CCL2, CD4, CTLA4, CXCR4, ICOS, ICOSLG, IL10, IL1A, IL6, LAG3, TGFB1
Column: v1.xml-Table_1-Target

Paper: PMC4737991
